Paper: PMC4467390
Gene lists read by software from the paper's tables and supplementary files (Rummagene). Names were converted to human gene symbols, whatever the organism studied; row order is not kept.

Column: oncotarget-06-5615.nxml--Unnamed_4
Caption: Gene expression profiles of CD**5**  Differentially expressed genes between patients with CD5+ and CD5− GCB-DLBCL, and between patients with CD5+ GCB-DLBCL and CD5+ ABC-DLBCL (protein function is from NCBI http://www.ncbi.nlm.nih.gov and UniProtKB http://www.uniprot.org)DownKCNJ2LILRA1TRPS1COL28A1GALT
Genes (5): COL28A1, LILRA1, KCNJ2, GALT, TRPS1
